Paper: PMC10855546
Gene lists read by software from the paper's tables and supplementary files (Rummagene). Names were converted to human gene symbols, whatever the organism studied; row order is not kept.

Column: ijms-25-01702.nxml-Table_1-Target
Genes (8): KIT, YES1, IL5, TNF, TSLP, SIGLEC8, IL13, IL15
